Gene lists read by software from the paper's tables and supplementary files (Rummagene). Names were converted to human gene symbols, whatever the organism studied; row order is not kept.

Genes (2463): AAK1, AAMP, AARS1, AASDHPPT, ABCC1, ABHD17A, ABHD3, ABI1, ABI2, ABLIM1, ABRACL, ABTB3, ACACA, ACADVL, ACAP1, ACAP2, ACBD6, ACP1, ACSM3, ACTB, ACTG1, ACTN4, ACTR1A, ACTR2, ACTR3, ADA2, ADAM28, ADAR, ADGRB3, ADGRE5, ADGRL3, ADIPOR1, ADISSP, ADK, ADRM1, ADSL, AFDN, AFF1, AFF3, AGAP1, AHNAK, AIF1, AIG1, AIP, AK1, AKAP1, AKAP12, AKAP13, AKAP6, AKIRIN2, AKNA, AKR1A1, AKR1B1, AKT3, ALCAM, ALDH2, ALG13, ALG5, ALK, ALKBH7, AMBRA1, ANAPC11, ANAPC13, ANAPC16, ANAPC5, ANGPTL1, ANK2, ANK3, ANKHD1, ANKRD11, ANKRD17, ANKRD28, ANKRD37, ANKRD44, ANKS1A, ANO6, ANP32A, ANP32B, ANXA1, ANXA11, ANXA2, ANXA5, AOAH, AOPEP, AP1B1, AP1S1, AP2A2, AP2B1, AP2M1, AP2S1, AP3D1, APBA2, APBB1IP, APC, APEX1, APLP1, APOBEC3C, APOBEC3G, APOE, APOL6, APP, APRT, ARAP2, ARB2A, ARC, AREG, ARF1, ARF4, ARF5, ARF6, ARFGAP3, ARGLU1, ARHGAP15, ARHGAP21, ARHGAP24, ARHGAP26, ARHGDIB, ARHGEF18, ARHGEF7, ARID1B, ARID2, ARID4A, ARID4B, ARID5B, ARIH1, ARL15, ARL16, ARL3, ARL4A, ARL4C, ARL6IP1, ARL6IP4, ARL6IP5, ARL8A, ARMC8, ARPC1A, ARPC1B, ARPC2, ARPC3, ARPC5, ARPP21, ASAP1, ASH1L, ASXL1, ATAT1, ATF2, ATF4, ATM, ATOX1, ATP1A3, ATP1B1, ATP1B3, ATP2B1, ATP5F1A, ATP5F1B, ATP5F1C, ATP5F1D, ATP5F1E, ATP5IF1, ATP5MC1, ATP5MC2, ATP5MC3, ATP5ME, ATP5MF, ATP5MG, ATP5MJ, ATP5MK, ATP5PB, ATP5PD, ATP5PF, ATP5PO, ATP6V0A1, ATP6V0B, ATP6V0C, ATP6V0E2, ATP6V1D, ATP6V1F, ATP6V1G1, ATP6V1G2, ATP8A1, ATP9A, ATRAID, ATXN1, ATXN10, ATXN2L, ATXN7, ATXN7L3B, AURKAIP1, AUTS2, AZIN1, B2M, B4GALT1, B4GALT3, BACH2, BAD, BAG1, BANF1, BANK1, BASP1, BAX, BAZ1A, BBLN, BBX, BCAS2, BCAS3, BCL11A, BCL11B, BCL2, BCL2L11, BCL7A, BCR, BEND5, BEX1, BEX2, BEX3, BEX4, BHLHE41, BICD1, BICDL1, BIN2, BIRC3, BIRC6, BLK, BMERB1, BMPR1B, BMPR2, BNIP3, BNIP3L, BOD1, BORCS5, BPTF, BRAF, BRD2, BRI3, BRK1, BRWD1, BSCL2, BSG, BST2, BTF3, BTF3L4, BTG1, BTG2, BTG3, BTN3A2, BUD31, BZW2, C11orf58, C12orf57, C12orf75, C14orf132, C18orf32, C19orf53, C1QA, C1QBP, C1QTNF4, C1orf122, C5orf24, C9orf78, CACNA1B, CACNA2D1, CACNA2D3, CACYBP, CADM1, CADPS, CALHM6, CALM1, CALM2, CALM3, CALR, CALU, CAMK1D, CAMK2B, CAMK2D, CAMK2N1, CAMK4, CAMLG, CAMTA1, CANX, CAP1, CAPRIN1, CAPZB, CARD11, CARHSP1, CASC3, CASK, CASP10, CBLB, CBX1, CBX3, CBX5, CCDC112, CCDC167, CCDC191, CCDC57, CCDC69, CCDC85B, CCDC88A, CCDC90B, CCDC91, CCL3, CCL3L1, CCL4, CCL4L2, CCL5, CCM2, CCNB1IP1, CCND1, CCND2, CCND3, CCNH, CCNI, CCPG1, CCR7, CCSER2, CCT2, CCT3, CCT4, CCT5, CCT6A, CCT7, CCT8, CD151, CD2, CD22, CD24, CD247, CD27, CD37, CD38, CD3D, CD3E, CD3G, CD44, CD48, CD52, CD55, CD59, CD6, CD63, CD69, CD7, CD72, CD74, CD79A, CD79B, CD81, CD83, CD9, CD96, CD99, CDC123, CDC14A, CDC42BPA, CDC42EP4, CDC42SE2, CDH2, CDK13, CDK17, CDK2AP1, CDK4, CDK5RAP3, CDK6, CDKN1A, CDKN1C, CDKN2D, CDR2, CDV3, CELF1, CELF2, CELF4, CEMIP2, CENPV, CENPX, CEP128, CEP15, CEP170, CERS6, CFAP20, CFDP1, CFL1, CFLAR, CHCHD1, CHCHD2, CHCHD5, CHD1, CHD3, CHD6, CHD9, CHGA, CHGB, CHID1, CHLSN, CHMP1B, CHMP2A, CHMP5, CHN1, CHPT1, CHRNA3, CHRNA7, CHST11, CHST15, CHST2, CIAO2B, CIB1, CIRBP, CISD1, CKAP4, CKB, CKS1B, CLASP2, CLEC2B, CLEC2D, CLIC1, CLIC4, CLINT1, CLMB, CLPP, CLPTM1L, CLTA, CLTB, CLU, CMIP, CMSS1, CMTM6, CMTM7, CMTM8, CNDP2, CNOT6L, CNOT7, CNPY2, CNRIP1, CNTFR, CNTN1, CNTNAP2, COA3, COA8, COBLL1, COL19A1, COMMD1, COMMD2, COMMD3, COMMD6, COMMD7, COMMD9, COMT, COP1, COPB2, COPE, COPG1, COPRS, COPS2, COPS3, COPS5, COPS6, COPS9, COPZ1, CORO1A, CORO7, COTL1, COX11, COX16, COX17, COX4I1, COX5A, COX5B, COX6A1, COX6B1, COX6C, COX7A2, COX7A2L, COX7B, COX7C, COX8A, COXFA4, CPE, CPEB4, CPNE5, CPSF6, CRACD, CREB3L2, CREB5, CREBBP, CRELD2, CREM, CRIP1, CRMP1, CRY1, CRYBG1, CSDE1, CSNK1A1, CSNK1E, CSNK2A1, CSRNP3, CST3, CST7, CSTF3, CSTPP1, CTBP2, CTDNEP1, CTNNA2, CTNND2, CTSB, CTSH, CTSZ, CUEDC2, CUL3, CUTA, CUX1, CXADR, CXCR4, CXXC5, CYB5A, CYBA, CYC1, CYFIP2, CYLD, CYTIP, DAAM1, DAD1, DAP, DBH, DBI, DBN1, DCAF7, DCAF8, DCLK1, DCTN2, DCTN3, DCTN6, DCUN1D5, DCX, DDAH2, DDC, DDIT4, DDOST, DDRGK1, DDT, DDX1, DDX17, DDX24, DDX39B, DDX3X, DDX46, DEAF1, DEK, DENND2D, DENND4A, DENND5A, DERA, DERL1, DERL3, DGKD, DGUOK, DHPS, DHRS7, DHRSX, DHX29, DICER1, DIP2A, DLC1, DLG2, DLGAP4, DNAAF9, DNAJA1, DNAJB1, DNAJB11, DNAJB12, DNAJB6, DNAJB9, DNAJC1, DNAJC3, DNAJC7, DNM1L, DNM3, DNMT3A, DOCK10, DOCK4, DOCK8, DPP6, DPY30, DPYD, DPYSL2, DPYSL3, DPYSL5, DRAP1, DST, DSTN, DTD1, DTNA, DTNBP1, DTX1, DTX3, DUSP1, DUSP11, DUSP16, DUSP2, DUSP26, DUSP5, DUT, DYM, DYNC1H1, DYNC1I2, DYNC1LI2, DYNLL1, DYNLRB1, DYNLT1, E2F5, EBF1, EBPL, ECHS1, ECSIT, EDEM1, EDF1, EEF1A1, EEF1A2, EEF1B2, EEF1D, EEF1G, EEF2, EEIG1, EFNA5, EGR1, EHBP1, EID1, EIF1, EIF1AY, EIF1B, EIF2AK1, EIF2AK3, EIF2AK4, EIF2S1, EIF2S2, EIF3A, EIF3F, EIF3G, EIF3H, EIF3J, EIF3K, EIF3L, EIF3M, EIF4A1, EIF4B, EIF4EBP1, EIF4G3, EIF5, EIF5A, EIF5B, EIF6, ELAVL2, ELAVL3, ELAVL4, ELF1, ELF2, ELL2, ELOB, ELOC, ELOF1, ELOVL5, EMB, EMC4, EMC7, EML4, EML5, EMP3, ENAH, ENO1, ENO2, ENOX1, ENY2, EPB41, EPC1, EPN1, EPN2, EPRS1, EPSTI1, ERBIN, ERC1, ERC2, ERGIC1, ERGIC2, ERGIC3, ERH, ERI3, ERLEC1, ERN1, ERO1B, ERP29, ESD, ESYT2, ETS1, EVI2A, EVI2B, EVL, EXOC4, EXOC6B, EZR, FABP5, FABP6, FADS1, FAF2, FAIM2, FAM107B, FAM120A, FAM163A, FAM171A1, FAM177A1, FAM32A, FAM89B, FARS2, FAU, FBRSL1, FBXL20, FBXL7, FBXO34, FBXW7, FCER1G, FCGR2B, FCHSD2, FCMR, FCRL1, FCRL5, FER, FGF13, FGF14, FGFR1OP2, FHIT, FHL1, FIBP, FIS1, FKBP11, FKBP1A, FKBP3, FKBP4, FKBP5, FKBP8, FLI1, FLOT1, FLT3LG, FMC1, FMNL1, FMNL2, FNBP1, FNBP1L, FNDC3A, FNDC3B, FNIP1, FOS, FOSB, FOSL2, FOXO1, FOXO3, FOXP1, FRMD4A, FRMD5, FRS2, FRYL, FSCN1, FSD1, FTH1, FTL, FUNDC2, FXYD5, FXYD6, FYB1, FYN, G3BP2, GAB1, GAB2, GABARAP, GABARAPL1, GABARAPL2, GABRB3, GADD45A, GADD45GIP1, GALNT11, GALNT2, GANAB, GAP43, GAPDH, GATA2, GATA3, GBP2, GCH1, GCSH, GDAP1, GDAP1L1, GDI1, GDI2, GGA2, GGCT, GHITM, GIMAP7, GLCCI1, GLO1, GLRX, GLRX3, GLRX5, GLUD1, GMFG, GNAI2, GNAO1, GNAQ, GNAS, GNB1, GNB2, GNB5, GNG10, GNG2, GNG3, GNG4, GNG5, GNG7, GNL3, GOLGA4, GOLGB1, GOLM1, GOPC, GORASP2, GPATCH8, GPCPD1, GPHN, GPR132, GPR137C, GPR173, GPR183, GPRIN3, GPS1, GPSM3, GPX4, GRIA4, GRIK2, GRK3, GRK5, GRN, GSK3B, GSPT1, GSTA4, GSTK1, GSTP1, GTF2A2, GTF2I, GTF3A, GTF3C6, GUK1, GUSB, GYPC, GZMA, GZMK, GZMM, H1-0, H1-10, H1-2, H2AC25, H2AC6, H2AZ1, H2AZ2, H3-3A, H3-3B, H4C3, HACD3, HAGH, HAND2, HCFC1R1, HCST, HDAC2, HDAC8, HDAC9, HDDC2, HDGFL3, HDLBP, HECA, HECTD4, HELZ, HERC1, HERPUD1, HERPUD2, HIGD2A, HINT1, HIP1, HIPK1, HIPK2, HIVEP2, HIVEP3, HLA-A, HLA-B, HLA-C, HLA-DMA, HLA-DMB, HLA-DPA1, HLA-DPB1, HLA-DQA1, HLA-DQB1, HLA-DRA, HLA-DRB1, HLA-DRB5, HLA-E, HLA-F, HM13, HMCES, HMGA1, HMGB1, HMGB2, HMGN2, HMGN3, HMX1, HNRNPA1, HNRNPA2B1, HNRNPA3, HNRNPAB, HNRNPDL, HNRNPH1, HNRNPH3, HNRNPK, HNRNPM, HNRNPU, HNRNPUL1, HPF1, HRAS, HSBP1, HSH2D, HSP90AA1, HSP90AB1, HSP90B1, HSPA1A, HSPA1B, HSPA5, HSPA8, HSPB1, HSPD1, HSPE1, HSPH1, HTATSF1, HVCN1, HYOU1, ICA1, ICAM1, ICAM3, ICOS, ID2, ID3, IDH2, IDH3G, IDI1, IER2, IER3IP1, IER5, IFI27L2, IFI30, IFI6, IFITM1, IFITM2, IFITM3, IFNAR1, IFNAR2, IFT25, IGBP1, IGF2BP3, IGFBP2, IGFBP7, IGFBPL1, IGLL1, IKZF1, IKZF2, IKZF3, IL10RA, IL27RA, IL2RG, IL32, IL4R, IL6ST, IL7, IL7R, ILF2, IMMP1L, INA, ING4, INPP4A, INPP4B, INPP5D, INTS6, IP6K2, IQCJ-SCHIP1, IQGAP2, IQSEC1, IRAK1, IRF1, IRF8, ISCU, ISG15, ISG20, ISL1, ITCH, ITGB2, ITK, ITM2A, ITM2B, ITM2C, ITPKB, ITPR1, ITPR2, ITPRIP, ITSN2, JAKMIP2, JCHAIN, JMJD1C, JPH4, JPT1, JTB, JUNB, JUND, KALRN, KANSL1, KAT6A, KCNB2, KCND2, KCNQ5, KCTD16, KDELR1, KDELR2, KDM4B, KDM4C, KDM5B, KDM6B, KGD4, KHDRBS1, KHDRBS3, KIAA1958, KIDINS220, KIF1A, KIF1B, KIF21A, KIF26B, KIF2A, KIF3A, KIF5B, KIF5C, KIFAP3, KLC1, KLF13, KLF2, KLF6, KLHDC3, KLHL23, KLHL24, KLHL6, KMT2A, KMT2C, KMT2E, KMT5B, KPNA2, KPNA5, KRT19, KRTCAP2, LAMP1, LAMP2, LAMTOR2, LAMTOR4, LAMTOR5, LAPTM4A, LAPTM4B, LAPTM5, LARP1, LAT, LAT2, LAX1, LBH, LCK, LCMT1, LCORL, LCP1, LDHA, LDHB, LDLRAD3, LDLRAD4, LEF1, LENG8, LEPROTL1, LGALS1, LHPP, LIMD2, LIME1, LINGO2, LITAF, LMAN1, LMAN2, LMO4, LONRF2, LRBA, LRP1, LRP10, LRPAP1, LRPPRC, LRRC59, LRRFIP1, LRRN3, LSAMP, LSM1, LSM4, LSM5, LSM7, LTAP1, LTB, LUC7L3, LY6E, LY86, LY9, LY96, LYN, MACROD2, MACROH2A1, MACROH2A2, MAD1L1, MAF1, MAGED1, MAGED2, MAGEF1, MAGI1, MAGI2, MAGOH, MAML2, MAML3, MAN1A1, MAN1A2, MANBA, MANEA, MANF, MAOA, MAP1B, MAP1LC3A, MAP1LC3B, MAP2, MAP2K2, MAP3K13, MAP3K8, MAP4, MAP4K4, MAP7, MAPK10, MAPK8, MAPKAPK2, MAPT, MARCKS, MARCKSL1, MAZ, MBD2, MBD5, MBNL1, MBNL2, MBP, MCL1, MCM7, MCRIP1, MCTP2, MCTS1, MCUB, MDH1, MDH2, MDK, MDM4, MED13L, MEF2A, MEF2C, MEF2D, MEI1, MEIS1, MEIS2, MEIS3, MESD, METAP2, METTL26, METTL9, MEX3A, MGAT1, MGAT4A, MGAT5, MGST3, MIB1, MICOS10, MICU3, MIEN1, MIF, MKLN1, MLEC, MLF1, MLF2, MLLT11, MLLT3, MLX, MLXIP, MMD, MME, MNAT1, MOAP1, MORF4L1, MORF4L2, MPLKIP, MPP7, MPST, MRFAP1, MRPL1, MRPL12, MRPL14, MRPL20, MRPL21, MRPL22, MRPL27, MRPL28, MRPL3, MRPL32, MRPL33, MRPL36, MRPL38, MRPL40, MRPL41, MRPL42, MRPL43, MRPL47, MRPL51, MRPL52, MRPL55, MRPS18C, MRPS21, MRPS23, MRPS24, MRPS26, MRPS34, MRPS35, MS4A1, MSI2, MSN, MSRB2, MT2A, MTA1, MTCH1, MTDH, MTF2, MTPN, MTSS1, MTX2, MXD4, MXI1, MXRA7, MYDGF, MYEF2, MYG1, MYH10, MYH9, MYL12A, MYL12B, MYL6, MYL6B, MYO1B, MYT1L, MZB1, MZT1, MZT2A, MZT2B, N4BP2L2, NAA38, NACA, NALF1, NAMPT, NANS, NAP1L1, NAP1L4, NARS1, NASP, NAV3, NBAS, NBEA, NBEAL1, NCAM1, NCBP2, NCF1, NCK2, NCOA1, NCOA2, NCOA3, NCOA7, NCOR1, NCOR2, NDFIP1, NDRG4, NDUFA1, NDUFA10, NDUFA11, NDUFA12, NDUFA13, NDUFA2, NDUFA5, NDUFA7, NDUFA8, NDUFA9, NDUFAB1, NDUFAF2, NDUFAF8, NDUFB1, NDUFB10, NDUFB11, NDUFB2, NDUFB3, NDUFB4, NDUFB6, NDUFB7, NDUFB8, NDUFB9, NDUFC1, NDUFC2, NDUFS2, NDUFS3, NDUFS4, NDUFS5, NDUFS6, NDUFS7, NDUFS8, NDUFV1, NDUFV2, NDUFV3, NEDD8, NEIL1, NELFCD, NELL2, NENF, NEU1, NF1, NFIB, NFKB1, NFKBIA, NFKBID, NGFR, NGLY1, NGRN, NHP2, NIBAN3, NICOL1, NIFK, NIPBL, NIPSNAP1, NKG7, NKIRAS2, NLRC5, NME1, NME2, NME3, NME4, NMNAT2, NNAT, NOL7, NOP53, NOP56, NOSIP, NOVA1, NPC2, NPDC1, NPEPPS, NPM1, NPY, NR3C1, NR4A1, NR4A2, NR4A3, NRCAM, NREP, NRG1, NRG3, NRP2, NRSN1, NRXN1, NSD2, NSG1, NSG2, NSMCE1, NSMCE3, NT5C2, NT5C3B, NT5DC2, NUBP2, NUCB2, NUCKS1, NUDC, NUMB, NXPE3, NXPH1, NYAP2, OAZ2, OCIAD1, OCIAD2, ODF2L, OGFRL1, OGT, OLA1, OOEP, ORAI2, ORC4, ORMDL1, ORMDL3, OS9, OSBPL3, OSBPL8, OST4, OSTC, OXNAD1, P2RY8, P4HB, PA2G4, PABPC1, PABPC4, PABPN1, PACS1, PAFAH1B3, PAG1, PAIP2, PAK2, PAK3, PAM, PAM16, PAN3, PARD3, PARK7, PARP1, PARP14, PARP8, PAX5, PAXX, PBRM1, PBX1, PBX3, PBX4, PBXIP1, PCBD1, PCBP1, PCBP2, PCBP3, PCBP4, PCCA, PCDH9, PCED1B, PCGF5, PCLO, PCM1, PCMT1, PCNX2, PCOLCE, PCSK1N, PDAP1, PDCD2, PDCD4, PDCD5, PDE3B, PDE4A, PDE4B, PDE4D, PDE7A, PDIA3, PDIA4, PDIA6, PDK1, PDLIM5, PDS5A, PDXP, PEBP1, PECAM1, PELI1, PELI2, PET100, PFDN1, PFDN2, PFDN4, PFDN5, PFKFB3, PFN1, PFN2, PGAM1, PGD, PGK1, PGLS, PGM2L1, PGRMC1, PHACTR1, PHAX, PHB1, PHB2, PHF14, PHF20, PHLDB3, PHOX2A, PHOX2B, PHPT1, PHYKPL, PI4KA, PIAS1, PICALM, PIK3AP1, PIK3CD, PIK3CG, PIK3IP1, PIK3R1, PIK3R5, PIM1, PIM2, PIM3, PIN1, PIN4, PIP4K2A, PITPNC1, PITPNM2, PKIA, PKM, PLAAT4, PLAC8, PLCG2, PLCL1, PLCL2, PLD3, PLEKHA2, PLEKHA5, PLEKHA6, PLEKHA7, PLEKHG1, PLEKHJ1, PLP2, PLPP5, PMAIP1, PMP22, PMVK, PNISR, PNKD, PNN, PNOC, PNRC1, PODXL2, POLD2, POLD4, POLR1D, POLR2A, POLR2B, POLR2E, POLR2F, POLR2H, POLR2I, POLR2J, POLR2K, POLR2L, POMP, POP7, POU2AF1, PPA1, PPDPF, PPFIA2, PPIA, PPIB, PPM1E, PPM1G, PPP1CA, PPP1R12A, PPP1R12B, PPP1R14B, PPP1R15A, PPP1R16B, PPP1R2, PPP2CB, PPP2R1A, PPP2R2B, PPP2R5C, PPP3CA, PPP4C, PRCD, PRCP, PRDM1, PRDM2, PRDX1, PRDX2, PRDX4, PRDX5, PRDX6, PREB, PRELID1, PREPL, PRKACB, PRKAR2A, PRKAR2B, PRKCA, PRKCB, PRKCE, PRKCH, PRKCQ, PRKX, PRMT1, PRMT2, PRMT9, PRPF6, PRPH, PRR13, PRRC2B, PRUNE2, PRXL2A, PSAP, PSD3, PSEN1, PSENEN, PSIP1, PSMA1, PSMA2, PSMA3, PSMA4, PSMA6, PSMA7, PSMB1, PSMB11, PSMB2, PSMB3, PSMB4, PSMB5, PSMB6, PSMB7, PSMB8, PSMB9, PSMC3, PSMC5, PSMD1, PSMD12, PSMD13, PSMD14, PSMD2, PSMD3, PSMD4, PSMD7, PSMD8, PSMD9, PSME1, PSME2, PSME4, PTBP2, PTEN, PTGER4, PTGES3, PTK2, PTK2B, PTMA, PTMS, PTOV1, PTP4A2, PTPN1, PTPN12, PTPN22, PTPN4, PTPN7, PTPRC, PTPRD, PTPRN2, PTPRS, PTRH2, PTS, PUF60, PUM1, PUM2, PXMP2, QDPR, QKI, QRSL1, RAB11A, RAB11B, RAB1A, RAB2A, RAB30, RAB3C, RAB5C, RAB5IF, RAB6A, RAB7A, RAB8A, RABAC1, RAC1, RAC2, RAC3, RACK1, RAD51C, RALA, RALGAPA1, RALGDS, RALGPS2, RALY, RAMP1, RAMP2, RAN, RANBP1, RANBP2, RAP1A, RAP1B, RAP1GAP2, RAPGEF6, RARS2, RASA2, RASA3, RASGEF1B, RASGRP1, RASGRP2, RB1, RBFOX1, RBFOX2, RBIS, RBL2, RBM38, RBM39, RBM4, RBM6, RBM8A, RBMS1, RBMS3, RBP1, RBX1, RC3H1, RCAN3, RCN2, RCSD1, RDX, REEP2, REEP5, REL, RELB, RELL1, RER1, RERE, RETREG1, REXO2, RFTN1, RFX3, RGCC, RGS1, RGS10, RGS11, RGS16, RGS2, RGS5, RGS7, RHAG, RHBDF2, RHEB, RHOA, RHOB, RHOBTB3, RHOF, RHOH, RIC1, RIMBP2, RIMS2, RIPOR2, RLF, RNASEH2B, RNASEH2C, RNASEK, RNASET2, RNF125, RNF13, RNF130, RNF149, RNF157, RNF168, RNF19A, RNF213, RNF24, RNF5, RO60, ROBO1, ROCK1, ROMO1, RORA, RPAIN, RPL10, RPL10A, RPL11, RPL12, RPL13, RPL13A, RPL14, RPL15, RPL17, RPL18, RPL18A, RPL19, RPL21, RPL22, RPL23A, RPL24, RPL26, RPL26L1, RPL27, RPL27A, RPL28, RPL29, RPL3, RPL30, RPL31, RPL32, RPL34, RPL35, RPL35A, RPL36, RPL36A, RPL37, RPL37A, RPL38, RPL39, RPL4, RPL41, RPL5, RPL6, RPL7, RPL8, RPL9, RPLP1, RPLP2, RPN1, RPN2, RPRD1A, RPS10, RPS11, RPS12, RPS13, RPS14, RPS15, RPS15A, RPS16, RPS17, RPS18, RPS19, RPS19BP1, RPS2, RPS20, RPS21, RPS23, RPS25, RPS26, RPS27, RPS27A, RPS27L, RPS28, RPS29, RPS3, RPS3A, RPS4X, RPS4Y1, RPS5, RPS6, RPS7, RPS8, RPS9, RPSA, RRBP1, RSBN1L, RTCB, RTF1, RTL8A, RTN1, RTN3, RTN4, RTRAF, RUBCNL, RUFY3, RUNX1T1, RUNX3, RUVBL2, RWDD1, S100A10, S100A11, S100A4, S100A6, S1PR4, SAMSN1, SAP18, SAR1B, SARAF, SARNP, SAT1, SATB1, SBF2, SCAF11, SCAMP2, SCAMP5, SCAND1, SCAPER, SCARB2, SCG2, SCG3, SCG5, SCMH1, SCML4, SCN2A, SCN3A, SCN3B, SCN9A, SCOC, SDC1, SDCBP, SDF2L1, SDHC, SDK1, SEC11A, SEC11C, SEC13, SEC14L1, SEC22B, SEC24A, SEC24D, SEC31A, SEC61A1, SEC61B, SEC61G, SEC62, SEC63, SEL1L, SEL1L3, SELENOF, SELENOH, SELENOK, SELENOO, SELENOS, SELENOW, SELL, SEM1, SEMA4D, SEMA6D, SEPTIN1, SEPTIN2, SEPTIN6, SEPTIN7, SEPTIN9, SERBP1, SERF2, SERINC5, SERPINB9, SESN3, SETD2, SETD5, SEZ6L, SEZ6L2, SF3B5, SF3B6, SFMBT2, SFPQ, SFRP1, SGIP1, SH3BGRL, SH3BGRL3, SH3KBP1, SHD, SHOC2, SIK2, SIK3, SIPA1L1, SIPA1L3, SIRAL2, SKA2, SKAP1, SKI, SKIC3, SKIL, SKP1, SLA, SLAMF7, SLC17A9, SLC1A5, SLC25A3, SLC25A31, SLC25A36, SLC25A39, SLC25A4, SLC25A5, SLC2A3, SLC35B1, SLC35F1, SLC38A1, SLC38A2, SLC39A10, SLC39A7, SLC3A2, SLC44A1, SLC4A8, SLC7A5, SLC7A6, SLC8A1, SLC9A7, SLCO3A1, SLIRP, SLIT3, SMAD3, SMAP2, SMARCA4, SMARCB1, SMARCC1, SMARCE1, SMC3, SMCHD1, SMDT1, SMG6, SMIM14, SMS, SNAP25, SNAP91, SND1, SNF8, SNRNP35, SNRNP70, SNRPA, SNRPA1, SNRPB2, SNRPC, SNRPD1, SNRPE, SNRPF, SNRPG, SNRPN, SNX2, SNX21, SNX29, SNX9, SOCS1, SOCS3, SOD1, SOD2, SORBS2, SOX11, SOX4, SOX5, SP100, SP110, SP140, SPAG16, SPAG4, SPAG7, SPAG9, SPATS2, SPCS1, SPCS2, SPCS3, SPIB, SPIDR, SPIN1, SPINT2, SPOCK1, SPOCK2, SPTAN1, SPTBN1, SQSTM1, SRGAP1, SRGAP3, SRGN, SRI, SRM, SRP14, SRP19, SRP72, SRP9, SRPK1, SRPK2, SRPRA, SRPRB, SRRM2, SRRM3, SRRM4, SRSF1, SRSF3, SRSF4, SRSF5, SRSF7, SRSF9, SSB, SSBP1, SSBP2, SSBP3, SSBP4, SSH2, SSR1, SSR2, SSR3, SSR4, SSRP1, ST13, ST6GAL1, ST6GALNAC3, STAG1, STARD3NL, STARD7, STAT1, STAT3, STAT4, STAT5B, STIM1, STIM2, STK17A, STK17B, STK38, STK4, STMN1, STMN2, STMN3, STMN4, STMP1, STOML2, STRAP, STRBP, STX5, STX7, STXBP1, STXBP5, SUB1, SUCLG1, SUGT1, SUMO1, SUMO2, SUN2, SUPT4H1, SUPT5H, SURF4, SVBP, SVIP, SYAP1, SYF2, SYK, SYN3, SYNE2, SYNGR2, SYT1, SYT11, SYT14, SYTL3, SYVN1, TAF10, TAF1D, TAF9, TAGLN2, TAGLN3, TANC2, TAOK3, TAP1, TAPT1, TATDN1, TBC1D1, TBC1D5, TBCA, TBCB, TBX2, TC2N, TCAF1, TCEA1, TCEA2, TCEAL3, TCEAL4, TCEAL7, TCF12, TCF3, TCF4, TCF7, TCL1A, TDG, TEAD1, TECR, TENM2, TENM3, TENT5C, TERF2IP, TFDP2, TGFB1, TGFBR2, TGIF1, TGOLN2, TH, THADA, THEMIS, THEMIS2, THOC7, THRAP3, TIMCC, TIMM13, TIMM17B, TIMM8B, TIMM9, TIMP2, TIMP3, TIPARP, TIPRL, TKT, TLCD3B, TLE1, TLE4, TLE5, TLN2, TM9SF1, TM9SF2, TM9SF3, TMBIM6, TMC8, TMCO1, TMED10, TMED2, TMED4, TMED5, TMED9, TMEFF1, TMEM123, TMEM131, TMEM131L, TMEM132C, TMEM147, TMEM14A, TMEM14B, TMEM14C, TMEM156, TMEM160, TMEM167A, TMEM178B, TMEM18, TMEM181, TMEM208, TMEM214, TMEM230, TMEM243, TMEM258, TMEM259, TMEM50A, TMEM59, TMEM59L, TMOD1, TMOD2, TMSB10, TMSB15A, TMSB4X, TMT1A, TMTC2, TMX2, TMX4, TNFAIP3, TNFAIP8, TNFRSF13C, TNFRSF17, TNFRSF1B, TNIK, TNRC6A, TNRC6B, TNRC6C, TOB1, TOMM20, TOMM22, TOMM5, TOMM7, TOP1, TOP2B, TOR3A, TOX, TP53BP1, TP53INP1, TPD52, TPGS1, TPGS2, TPI1, TPM1, TPM3, TPM4, TPRKB, TPST1, TPST2, TPT1, TRABD, TRAF3, TRAF3IP3, TRAK1, TRAM1, TRAM2, TRAPPC1, TRAPPC4, TRAPPC5, TRAT1, TRIB1, TRIM2, TRIM24, TRIM28, TRIO, TSC22D1, TSC22D3, TSG101, TSHZ2, TSPAN5, TSPAN7, TSPYL2, TSSC4, TTC28, TTC3, TTC39C, TTC7A, TTC9B, TTL, TUBA1A, TUBA1B, TUBA4A, TUBB, TUBB1, TUBB2A, TUBB2B, TUBB3, TUFM, TULP4, TUSC3, TXN, TXN2, TXNDC11, TXNDC15, TXNDC17, TXNDC5, TXNIP, TXNL1, TXNL4A, TXNRD1, TYROBP, UBA2, UBA52, UBAC2, UBALD2, UBB, UBC, UBE2E2, UBE2E3, UBE2H, UBE2I, UBE2J1, UBE2K, UBE2M, UBE2N, UBE2O, UBE2S, UBE2V2, UBL5, UBXN1, UBXN4, UCHL1, UCP2, UFC1, UFM1, UGP2, UHRF2, UNC5C, UNC79, UNK, UPF3A, UQCC2, UQCR10, UQCR11, UQCRB, UQCRC1, UQCRFS1, UQCRH, UQCRQ, UROS, USP15, USP22, USP3, USP32, USP34, USP36, USP48, USP9Y, UTRN, UVRAG, UXT, VAMP2, VAMP8, VAPA, VAT1, VBP1, VDAC1, VDAC2, VDAC3, VEGFB, VEZT, VGLL4, VIM, VKORC1, VOPP1, VPREB1, VPREB3, VPS13B, VPS28, VPS29, VPS37B, VSTM2A, VTI1B, WASF1, WASF2, WASHC4, WBP1, WDFY3, WDFY4, WDR11, WDR54, WDR74, WDR83OS, WIPF1, WNK1, WTAP, WWOX, XBP1, XKR6, XRCC5, XRN2, XTBD1, XYLT1, YAF2, YBEY, YBX1, YBX3, YIF1A, YIPF3, YPEL1, YPEL3, YPEL5, YTHDC1, YWHAB, YWHAE, YWHAG, YWHAH, YWHAQ, YWHAZ, ZBED11, ZBP1, ZBTB1, ZBTB20, ZBTB38, ZBTB7A, ZC2HC1A, ZC3H13, ZC3H14, ZC3H15, ZC3HAV1, ZCCHC10, ZCCHC7, ZEB1, ZEB2, ZFAND3, ZFAND5, ZFHX3, ZFP36, ZFP36L1, ZFP36L2, ZHX2, ZKSCAN1, ZMAT2, ZMIZ1, ZNF148, ZNF207, ZNF22, ZNF292, ZNF302, ZNF32, ZNF331, ZNF428, ZNF580, ZNF644, ZNF704, ZNF706, ZNF804A, ZNHIT1, ZNHIT3, ZSWIM6
Column: ADVS-12-2413493-s006.xlsx-Bsubtypel_FindAllMarkers-Supplementary_Table_9_immune_Cell_Type_Markers_Related_to_Figure_6

Paper: PMC12165089 (part 2 of 3)
